Source: Rummagene, which extracts columns of genes from supplementary tables. Genes are given as human symbols even where the study used another organism, and not in the table's order.

Genes (1580): LYPD6B, CBY1, SLC41A2, EMC6, ZNHIT6, NAA10, TMC6, MRPS18A, GSTZ1, GJC1, DOCK6, EGR1, TACC3, TUBB4A, TGFBR3L, CARNMT1, PTPN6, GLIPR1, ZNRD2, COQ4, F3, EOGT, PPP1R37, ATP5MF-PTCD1, CENPB, ELK3, KCTD17, KCNAB2, DKK1, CBL, JMJD7-PLA2G4B, NAB1, VPREB3, U2AF1L4, TBCB, DUOX1, POFUT4, SNAPC5, CGRRF1, TYW1B, FOLR1, HAUS1, MSRB2, GLB1L, PCMTD2, MYO5A, NFKBID, TIMM10, SULT1A1, P3H3, EPN1, COL17A1, EFCAB7, TMSB15A, ST6GALNAC2, MED29, RPL17-C18orf32, NDUFB10, FAM24B, RPL28, SLC30A1, APOBEC3H, NME1-NME2, SLC39A10, XRCC2, UGP2, TLR6, TMEFF1, OR51I1, BDH2, CHCHD10, NT5E, ASCC3, SKA2, ITGA2, CISD3, ALKBH4, DUSP7, PIR, PGLS, HTATSF1, MYO18A, RPL23A, C19orf25, RPS6KB2, EIF4EBP1, CENPS-CORT, MIOS, ZNF484, RPP25L, SERPINB6, SULT1C2, UNK, NOP53, BOLA1, MT1A, DMTF1, DPF1, SLC25A10, METTL6, ENTREP1, PLEKHF1, CRYGS, STX11, TSTD3P, H2AC11, LAMTOR1, GTF2IRD2, ST3GAL4, KRTAP3-1, CKAP4, RASGRF1, MAN1A2, TMEM59L, TBC1D5, NUCB1, PIMREG, SSC4D, ARSJ, CCDC88A, GPR63, NME4, BLOC1S1, ZNF138, ONECUT3, THEM6, CFAP68, TBC1D10A, LYPD3, EME2, TCTN2, MYO9B, SEC31B, NIPAL1, NTHL1, TBC1D3, ASXL2, SPARC, SMAD6, PMS1, COQ8A, ARHGAP29, UCK1, TONSL, PPP1R1A, PLEKHB1, PEX16, POLR2I, ENPP5, COA1, SERPINE1, ZNF654, SPOCD1, C8orf58, KHDC1, CDK13, IMMP1L, BRI3BP, MATCAP1, APOBEC3F, SPC24, RBM43, TRIM4, NTSR1, FABP5, NBL1, SIK2, IFITM1, TMEM121B, TNFAIP3, BIN1, GABARAP, NUAK2, TCTA, DIRAS3, AP1S2, C17orf100, LOC391322, BBOF1, PSMB10, FAM241B, FOSL2, PHOSPHO1, DDX54, SH3BP2, SPACA6, HDGFL2, NDOR1, KIAA1143, LHB, KCNE2, FKBP14, FN3K, FXYD3, CHD9, TRAPPC6B, CHAC1, GET3, PTPRCAP, C7orf25, MAP3K1, ABLIM2, SMKR1, MPC1, FXYD6, METRN, CYB5A, CCDC18, PYGB, FKBP4, ZNF232, BBS12, CEP72, PSMB6, C22orf23, CSNK2A3, TNFRSF10D, RPL13A, CLBA1, MED16, ELMOD1, UBXN1, ALKBH8, ACAP3, NTF4, FXYD2, MALSU1, POC1A, C10orf95, SDR42E1, HAUS8, DNASE2, UBE2S, HDHD2, CNPY2, CILP2, D2HGDH, TNFRSF10A, MRPS26, AREG, ZNF70, NR4A1, H4C5, ITPRIPL1, ZBTB38, STAT4, JMJD4, DNAJC21, PPP4R2, CPT1B, ABCA7, CDRT4, C14orf119, NR2F2, ST20-MTHFS, CPA4, SENP7, TMEM171, CHST15, PARD6B, GGCT, LY96, SLCO1B3, PCSK7, LIME1, NCOR2, BRAT1, FCHO1, SLC2A4RG, ORM1, LMO1, SHMT1, CLEC18B, SRSF7, SEMA6B, TRIM16, MSMP, PSAT1, RBM15, SLCO3A1, ZNF177, RBCK1, CSNK2B, MTFR2, CD33, LEMD1, HILPDA, SAXO6, HNF4G, TRIM72, CDK2AP2, ARHGEF19, PLLP, KRTAP2-3, SNX33, PIGB, RREB1, PPFIA3, CCDC124, SKAP1, AGTRAP, NAB2, ZNF587, ARMC8, KLK13, ZBED6, TZMP1, BLCAP, EDEM2, KCTD14, FAHD2A, HYLS1, IFT27, MYL2, BCL2L15, ASGR1, SPTBN4, RPS6KC1, RGS14, OPLAH, ELOVL6, WFDC2, ZNF296, PSD4, ZNF524, HOXA1, CRELD1, SGCE, ZNF684, DUSP23, DGAT2, POMK, ATAD3A, KRABD5, ARSK, SERPINH1, JUN, TNNT2, CCDC159, TGIF2-RAB5IF, YY2, MED24, SYNJ2, MOSPD2, LETM2, MRPL16, IER5L, GMPPB, CCNE1, CDA, GPM6A, PIGP, LRRC40, MICALL2, KLRK1, SMIM26, MANEAL, EIF1B, NPFF, ADAMTS16, SLC25A37, HFE, TFPI, LACTB2, RNF115, R3HCC1, NECTIN4, SRCIN1, EPC1, CLYBL, ARRDC4, RAD51B, GATA2, POLA2, PEX14, EPHA10, ZBTB21, HOMEZ, NUDT3, ODAD1, AQP3, FANK1, SELENOM, TMEM221, DHRS2, SAT1, RP9, NMRAL1, CPTP, C8orf44-SGK3, PRDM5, FOXM1, LIMA1, TSR3, ESS2, PREB, ANKRD54, IL6ST, ANP32B, RPL13, METTL18, DEF6, AGAP4, FBXL8, RCL1, ZDHHC14, YAP1, PPP4R4, ZNF852, OLFM2, SYNC, FHL2, HNRNPA1L2, FAM151A, VPS33A, PAQR5, NDC80, PLEKHH3, GAS2L1, INTS9, IFI35, LDLRAD3, FGD3, RAD54L, LGALS3, ID1, H2AC7, ERI3, SLC12A6, IDH2, LCMT1, ENKD1, CRY1, CNTLN, ANTXR2, LTB4R2, CFAP46, NEMP1, YARS1, SATB2, SARS2, NR1H3, PRTN3, TXNRD3, MTRR, NPTXR, REST, GPHRB, ADGRV1, E2F1, LRRC8B, SERPINB5, EGR3, RPL18, PRAME, B3GNT4, IFT25, PALM2AKAP2, STARD4, ZNF385A, JDP2, CABIN1, GLMP, TESK1, ELK4, RNFT1, CNTNAP3B, TEAD2, ZNF133, EMP1, CCSER2, SH3TC2, CCDC28B, ZNF805, SYNE4, C21orf91, PRPF6, MAFF, OGFR, CD320, TNNI3, CDKN2C, MSL2, MICOS13, ZNF655, PLCD3, BIVM-ERCC5, JMJD8, GJB3, TTC39A, ZRSR2, NDUFS7, BZW2, ANKRD13A, SCN5A, FAM174A, ZFP36L1, CRAT, SLC35F5, AADAC, TP53INP2, PIGH, CMPK2, MRTFB, RPS10-NUDT3, MND1, PSMG3, CTXN1, KIAA1328, TTC32, FYN, ZNF500, DLG4, RPL37A, FNIP1, C17orf58, PRRG1, SSU72, SUSD2, FMC1-LUC7L2, PHKA2, RCAN3, CYS1, REEP6, NOCT, ATP5PD, KCTD13, HBG2, ODAD2, SNX27, ZNF143, CYREN, TROAP, ZFP62, SRD5A3, HYCC2, TSPAN7, NDUFB9, GCAT, VGF, POLD1, C6orf52, NDUFB7, MINDY4, SFT2D3, DYNC2I2, MPND, PMVK, NAF1, PTGES3L-AARSD1, SNRNP25, CCND1, LAMC2, ASNS, FN1, GRK6, MIEN1, ENPP1, PFKFB4, CEP70, PACSIN3, AGAP2, ZFTA, IDI1, TP53INP1, PRRX2, NKD2, PITPNM1, CCNYL1, PIERCE1, SACK1D, MTMR14, KRTCAP3, ZNF239, NAAA, TTF1, PCSK4, CNN2, ANGPTL4, ZNF112, SHFL, MARF1, BTBD7, CLDN1, PDE6D, PRKAB2, HIKESHI, ALKBH7, PIK3R2, AMDHD2, ETS1, FGFRL1, CRAMP1, H4C2, ZNF446, FLNC, ERICH2, FGF18, BHLHE40, PAM16, SERTAD2, STING1, ARRDC3, TET3, CLCN6, RND3, IPMK, NME5, ARL17A, SH3BGRL2, CLIP4, SH3BP1, ERV3-1, EOMES, ADCK5, TXNDC16, KIF23, BTG2, LNP1, DDIT3, NEIL3, RUNDC3B, KIRREL1, HERC3, CCDC138, ZNF358, PPFIBP2, MDM2, NR1D1, NUDT18, CXXC1, ADSS1, SLPI, HSPE1, GPT2, MELTF, RAC3, MUS81, MFAP2, SLC39A9, KLK6, ZNF18, HRCT1, KLF6, HACL2, RABL6, ATE1, ZDHHC12, SNCA, POLI, CEND1, NDUFS8, ZGPAT, ACD, COL4A2, TRAPPC12, DOK3, APOBEC3G, GALNT9, ISOC2, BGLAP, ADAMTS10, CCDC92, HBEGF, ARSD, PIGM, SPATA33, NDRG1, LONP1, MFNG, IFI6, BARD1, TTLL1, ZNF124, SNF8, COMMD4, ATP5IF1, PPP2R5A, TUBA4A, ZNF45, PECR, SCN1B, TUFM, ATG4A, BAD, RPLP0, GATA6, GLB1, ZNF584, CORT, RGS3, CENPM, ELL2, ATF4, MCC, LFNG, RABAC1, EVPL, FAM241A, PRKCSH, ZNF280D, PRR22, CGREF1, CRKL, DENND2C, TFEB, NPW, APBB3, FOXRED1, ALOXE3, ITGA6, FOXO3, ZNF791, SPEN, DCN, APOC1, FGD6, CHMP4A, KLHL11, ZNF14, PYROXD2, GJA3, TMX3, PTBP2, ALDH2, PLCE1, ATP2C2, FUZ, ZMYND8, H2AC6, MT1M, MT2A, GRK4, RPS4Y1, ARL14EPL, TUSC2, KPNA4, CCS, PPM1D, CLIC3, KLLN, ATF3, NDE1, ZFP64, SURF2, ZIC5, PIGY, IFT43, TRIM66, DNAAF19, NUBPL, CCDC51, GMDS, PIGL, TBC1D8B, OVCA2, SUGCT, ETFB, ROPN1B, TMEM185A, SHF, NKX6-1, NOXA1, UCKL1, EGFR, CXCR4, RPS12, OLFML2B, C1QTNF1, CES3, EXD3, RRP1, AKAP12, H2BC18, HLA-DQB1, GKAP1, NICOL1, RRAGB, NRTN, FN3KRP, OR51B2, ZNF525, ZNF22, PPP1R9A, KLRC4, CARD19, GH1, OR51B4, ZNF771, NPHP1, CYSRT1, CHMP2A, ADAM21, HOXC5, ANTKMT, SMARCB1, GALE, KHK, NKX1-2, HIVEP3, MSMO1, H4C3, TRIM69, CDC20, MREG, NCOA2, ZNG1F, NUPR1, KCNIP2, GADD45GIP1, SPATA2L, TAF7L, ASTN2, REX1BD, PRICKLE4, TOR2A, CLDN23, BDH1, GPRC5A, PRXL2B, GAMT, DNASE1L1, SPAG4, ZZEF1, GAN, COASY, NAXE, INTS11, PNRC2, RIC1, ZNF292, MICAL2, EFCAB11, WWOX, CORO2B, PON3, LPIN1, PTPN18, HSD17B7, POMT1, CDK5R1, PANX1, NOSIP, IFT172, ARFRP1, ATXN7, KIF15, SHMT2, TMEM238, RBM33, C1orf53, GDF11, WDR83, DACT1, ZMAT5, NPR2, RPGRIP1L, FAHD2B, DMAP1, RAET1E, DBF4, ACSM3, PIF1, PPCDC, TESMIN, MLST8, UNC5A, C1orf52, RPL29, SEMA3C, ALG9, VAMP4, EEF1B2, KCNG1, IRF9, HEATR3, TRMT2A, UNC45A, RNF169, TRPC1, FOXD1, UBE2W, PRKAR1B, PRAF2, DHRS4L2, HACD1, DNPH1, SCARA3, TEDC2, RPL12, LAMTOR4, BCAT2, HSPB1, LIPH, PDZD8, SLC25A21, IL6R, CKLF-CMTM1, MOB3B, SPRING1, NDUFA8, GPRIN1, SERPINB8, PER2, KBTBD2, UBXN2B, UBL5, FBXO4, ZNF577, HSPB8, PRELID3A, ADHFE1, PTRH1, WDFY3, MRPL53, CDCA3, UNKL, BTBD2, TMTC2, ATF7IP2, COL6A2, TBC1D22B, TIMM23B, RPL3, MRPS6, FAM124A, SETD7, MEX3D, RBMS2, MLLT11, MCEE, DEPDC1, FEN1, DHRS1, ID3, FAM219A, YJU2, RAB38, BOD1, HRK, RABIF, ABHD11, OBSCN, RPP40, GPR87, EIF4G2, DGCR6L, ANKRD13D, MED11, ERICH1, TMEM52, SMIM3, LRIG2, IRS2, CDON, HSPE1-MOB4, MORC2, CASD1, GATD3, PUS7L, SMIM14, GPR160, MAN2A1, NUDC, PSPH, MYL9, ZMYM3, H3C7, TTLL11, FOSB, NPIPB7, NPB, MRPS34, VIPR1, HK2, GTPBP1, MAPK8, PDGFA, SAMD10, GALNT12, SMOX, POLR2J2, PLSCR3, RRP8, TMEM129, FAAP24, REP15, SND1, NES, HAS3, FAAP100, GIPC1, RRM2B, CGB2, PLEKHJ1, KDM5B, VWA5A, CD70, IRAK2, FAIM, BHLHA15, COL9A3, SLC35H1, SCG2, ELMO3, ADM2, LIPG, CHCHD5, RELL2, GOLT1A, RFPL2, ASAH2B, PPCS, CNPY3, SYTL1, DHRS13, RANBP17, PNKD, BTBD10, LRMDA, RNASEH2A, MT1E, F10, MID1, CUEDC2, B4GALT3, OTUD4, SEC14L1, FAH, MCOLN1, EIF4A2, PPTC7, CDK11B, TMSB10, CNST, RBM14-RBM4, PCNP, CDH2, ORM2, SLC16A13, EDF1, KRT13, CGB8, CYLD, HDAC8, NAGPA, MEIS3, HESX1, RPS11, PDF, GPR143, THAP10, ZNF266, CEP104, HAGHL, XRCC1, RASGEF1A, WRAP53, ABCC6, LMCD1, GALK1, CEP112, ATP13A3, HEXD, CCDC74A, AKAP7, RUSC1, P2RY2, HEBP1, ZNF75A, FBXO2, HIF1A, GPD1, MCM5, IMPA2, PTCD1, HMG20B, MAMLD1, MAGI1, ODF2, ASB13, TNNC1, RAD51, TRIM8, ADORA2B, DHDH, SCRN2, FNDC11, RPL32, ACTRT3, TREX1, TDRD7, IKBKG, PTP4A3, CLCF1, IGFBP2, CEP63, SAMD5, ZMYND19, LNPEP, SMAP1, HOXC13, MUTYH, CHCHD4, ARL3, FICD, RBL1, MICOS10-NBL1, DGCR6, PHTF1, ZNF281, TRIM28, LRRC23, UNC119, ESAM, LMF1, ITPRIP, PMM1, FGFBP3, TMED3, CYB5R1, YDJC, CALHM4, MAPK6, PANX2, STS, MACROD1, TELO2, HOXA6, CARS1, INSIG1, OLFM1, VEZT, PTGES, SACK1G, ATP5F1D, PLEKHO1, SHISA8, SUSD6, DIMT1, RHEBL1, AFAP1L2, FLOT2, ANKRD37, CD68, NUBP2, LBX2, ZEB1, SFI1, MTERF2, H2AX, CYTH1, POP4, NME3, TRIM21, RASA2, PACRGL, MMEL1, AP1S3, SPR, LUZP1, CSPG5, PAAF1, LIG1, CDKN1A, HYKK, WASHC2C, UGCG, LIN7B, FAM25A, NDUFA2, STK4, CASZ1, ECHDC3, OGT, DPEP1, AMPD3, PRXL2C, FNDC8, ZW10, TOR1AIP2, PLCD1, HAGH, FAM174C, CHST6, TNIK, CCNB1IP1, FOXP2, TMEM179B, PPDPF, TRIM23, GLE1, GP1BA, PPP1R35, SLC4A7, HBE1, HACL1, SECTM1, SLC60A2, TTC38, ORC3, MACROH2A2, CD79B, RAET1L, TNFRSF6B, ZBTB49, TRIM52, ANKRD33B, KRT222, WDR31, SETD9, TNNC2, CRLF1, MAD1L1, IFNE, LRRC3, RHPN1, RAD9A, PCK2, C21orf58, TCP11L2, SDF2L1, CITED4, LAT, C5orf34, ZNF121, PITX3, ETNK2, CYP39A1, CHMP6, DNAJA1, MRPL46, IQCE, IDI2, FOXO4, AUH, PKD1L2, UPP1, C2orf76, LDB3, HCFC1R1, FITM2, HINT2, BRF1, PPM1N, TRIM7, H2AC20, C2CD2, DRC4, LIPT2, MYLK2, ZDHHC1, BSCL2, HACD2, HMGB3, NT5M, CDT1, MCRS1, MISFA, ACOT9, LIMS2, GCHFR, FABP6, MCOLN3, TMEM255B, EPAS1, KCNK6, SUSD3, SLC1A4, RNF181, FLT3LG, WNT7B, EMILIN1, LAMB3, LYPLAL1, UBAP1, PDP2, ADM5, ABCB1, NR4A2, ZNF839, TRAIP, HIVEP2, PCIF1, CGB5, FEZ2, ARID2, FAM3A, CFD, CCNB1, TMEM37, VPS50, BMI1, MN1, CHST4, GANC, LRRC45, PANK2, CACYBP, SPINDOC, ARHGAP40, SHOX2, FOS, CIMIP2C, LPAR3, PRXL2A, ARHGAP11B, PCOLCE, TRIM68, RNF170, ITGA3, RBMS1, CEP76, TPPP3, HS1BP3, PMAIP1, ATP2A3, SMIM29, GNAQ, KLC3, EDEM3, SUV39H1, CRYL1, DYNLT2B, CLDN12, TOR1B, LIMK1, PCED1A, ECH1, H2AC25, TKFC, CFLAR, ADGRE2, FUOM, ACER2, CPAP, OPN3, TMC7, WFDC10B, PPP1R12C, MAP3K10, CDC25C, FBXO22, SLC30A4, TBC1D12, MAGI3, CINP, PHGDH, TP53I11, NT5DC3, MAP4K2, CCK, RAB3A, PKIB, BTC, GNG7, DECR2, CELF5, BPHL, FAM209B, CEMP1, ZSWIM6, CCDC107, ZMAT3, PDCD5, WASHC4, NUDT8, CHPT1, STYXL1, SC5D, MSRB1, PARP10, KLK5, GMCL1, UBE2L6, ANKLE1, INSYN1, FAM229A, EIF4E2, H4C1, DUSP5, PNKP, MTG1, RBM24, STT3B, ACAD9, NBAS, NCK1, PINX1, GLI4, CCDC40, RGS2, ENY2, LIN37, TGFBR2, STK16, ZC3HAV1, CDCP1, PARP9, EHD4, ADPRHL1, PMF1-BGLAP, VEGFB, KXD1, MGMT, IL12A, ADISSP, ALPP, KYAT1, H1-2, HDAC11, MPG, YOD1, TPD52L1, TBC1D22A, TIFA, SAT2, DUSP1, MOSMO, CTF1, TGFA, ZNF462, SFMBT1, RAB11B, CHCHD6, TCEA2, CDK5, FECH, STBD1, FSAF1, FBXO36, SLC2A8, MRPL12, ATG9A, AHSA1, SNN, SLC8B1, VMO1, CLMB, TESC, PIBF1, CACNA1H, CRIP1, ZNF821, CLTCL1, SLC4A5, PSRC1, HOXA3, FEZ1, GRAMD1C, ZBTB34, C1orf210, MTMR9, TGFBRAP1, SLC29A4, GNMT, STMN3, EAF2, MTHFD2, NCF4, CC2D1A, APTX, ADGRF1, RPL36, MKLN1, CASTOR1, PYCR3, PANK3, AURKA, DDAH1, CCDC85B, CORO6, DDX49, DAAM1, PELI3, AURKAIP1, LENG1, AHRR, DHPS, GNB1L, NSUN3, VPS51, TRMT44, HOXC4, FIRRM, SGMS2, PSENEN, DUSP10, ZNF579, ERRFI1, CIMAP1B, CES2, DNASE1, NR1I3, GTSE1, PHYH, ACSF2, ING2, ICA1, FAM168A, ZCRB1, NDUFS3, TUBA1A, TMEM79, AKR1E2, C19orf53, ECHDC2, SLC27A3, CSRNP1, RFESD, GBA1, C1orf116, TIGD5, KRT18, TEKTIP1, LATS2, UQCC5, ZSCAN16, SH3YL1, OST4, FBXW9, H4C4, ZBTB45, PSMC3, RBIS, TRPT1, DHRS11, TVP23C-CDRT4, DCAF16, HECTD3, CWF19L1, ABHD17A, RAB33B, ACOT7, PRKCH, TSPAN1, DMAC2L, MRPL33, B3GALT5, FAM20C, LHPP, SDCBP2, ZC3HAV1L, SUN3, HYI, PEX10, SLC35G2, PPARA, C1orf54, CYP2D7, CYP4F11, FSCN2, ITGB3BP, NEU3, MOSPD1, GSDMD, TOMM40, AMOTL2, ADAMTS14, GPR39, NBPF10, RPS14, MISP, ANXA10, ADORA1, C6orf62, GRB14, KIF20A, ADRM1, DBNL, SAC3D1, CDX2, NCOR1, MANF, MUSTN1, TFB1M, CAVIN3, TIPE1, ALDH3B1, TM4SF19
Column: pone.0116782.s001.xlsx-Table_B-Table_B_Different_expressed_genes_BIX_Ctrl_higher_than_1_5_folds
Caption: experiment. All primer and siRNA sequences are presented in Tables H and I in **S1 File**  Table A, The list of chemical molecules used in the drug screen.Typical chemotherapy drugs and epigenetic inhibitors were used in the screen for SMYD2 novel functions. The known functional mechanisms of the drugs and a summary of screen results were also listed. Table B, Different expressed genes in the BIX-01294-treated cell compared with control. The RNA sequencing results were analyzed as described in Materials and Methods. The different expressed genes higher than 1.5 folds were listed. Table C, Different expressed genes in the rapamycin-treated cell compared with control. The different expressed genes higher than 1.5 folds were listed. Table D, Different expressed genes in the 5-FU-treated cell compared with control. The different expressed genes higher than 1.5 folds were listed. Table E, Different expressed genes between SMYD2 knockdown cell and control. HCT116 cell were transfected with siRNA targeting SMYD2 and sequenced for global mRNA expression. The different expressed genes higher than 1.5 folds were listed. Table F, Different expressed genes of SMYD2 knockdown cell with or without BIX-01294 treatment. SMYD2 was knocked down by siRNA and the different expressed genes higher than 1.5 folds after BIX-01294 treatment were listed. Table G, Different expressed genes of SMYD2 knockdown cell with or without rapamycin treatment. SMYD2 was knocked down by siRNA and the different expressed genes higher than 1.5 folds after rapamycin treatment were listed. Table H, The list of primers for real time RT-PCR used in the study. Table I, The list of siRNA sequences targeting SMYD2 in the study.(XLSX)  Click here for additional data file

Genes (1245): PDCD4, SELENOM, ST20-MTHFS, RFPL2, PDGFC, DNAJC27, SLC19A1, SCN5A, PSMB10, CSTF2T, SMIM29, PLA2G10, TPPP3, FAM171A2, RHBDL1, TCAF1, OLFML2B, ARHGEF19, C8orf82, MICB, SERINC1, PRSS54, ADAM21, EOLA2, DMAP1, MAD1L1, PHKA2, CREBRF, MMP2, PRSS3, IFI30, CLDN1, HOXC10, PPP2R1B, ARID5A, NCLN, OR51B4, SF3B5, MICOS10-NBL1, TMED6, FBXW5, SMOX, ZNF598, VSIR, PON1, BDH2, TNFRSF18, TMEM255B, CIRSR, TIMM29, ATP7B, TMCO6, TSTD2, MRPS18A, ZNF397, CASKIN2, ACHE, LFNG, SCN1B, ZFAND2A, EAPP, KRT13, ITGAX, GPR87, PCMTD2, C1QL4, MTFP1, GNG12, SNX27, CDK14, PMVK, ELOF1, KLHL11, RAB1B, ACAP3, SLC66A3, TSSC4, SOX8, TOMM22, BAP1, SLC27A5, SH2B2, PWWP2B, ARHGAP33, IL20RB, MRTFB, PCMTD1, BOD1L1, CITED1, INKA1, CSNK1G2, HERPUD1, ADISSP, SAMD11, LSM7, ZNF579, CREB3, RC3H2, ANKRA2, IQCC, CCDC121, CLCN2, CCND1, S100A1, TTLL12, GTF2IRD2B, TUBB3, LAT, PHLDA2, ATP6V1E2, DEPP1, ERBB3, EIF3C, HSPE1-MOB4, UAP1L1, ENDOV, MRPS6, RANGRF, PPTC7, LEMD1, TMEM221, GPC1, SMIM13, KCTD5, NIPAL3, SMIM12, LUC7L2, HR, ADAT1, IGSF9, TOM1, RAPGEF2, LAMTOR4, ULK2, SPARC, RAB20, TEDC2, PET100, NOVA2, TENT5B, PDGFA, ESRP1, TNNT2, CEP152, PEF1, VPS37D, CENPM, OLFM2, UQCC3, C7orf25, ISOC2, P2RX5, STARD10, TMEM87B, GDF11, SLC35E4, CHM, ZNF263, LY96, TBC1D15, CLIC3, UBALD2, TUBB2A, MAP3K1, YJU2, SERPINB2, NAA38, TAGLN, MAFF, NTMT1, SH3GL1, SSTR5, PCSK7, EXD3, PAK4, TYW1B, TSPAN7, ZNF775, POR, IQCE, ZNF239, ID3, FBXO48, PUF60, ONECUT3, ZSCAN5A, WDR31, RPUSD1, CRELD2, TEAD2, CATSPERQ, TSR3, BCL7C, MACF1, RNH1, TRMT1, TRIM52, EBP, BCO2, SULF2, ZNF446, RBL1, DMRT1, CD68, SNAPC5, KLHDC2, GNB2, DBN1, ZIC5, MOK, PTPA, ALYREF, FAM174C, MINDY4, RNF181, MMD, STMN3, ALDH6A1, MRPL12, ATF4, FGFR3, CCDC107, PGF, HYPK, SEC14L2, GNG3, ZSWIM1, FASTKD4, SRRM5, ZNF695, FDX2, ROMO1, SYCE1L, PIP5KL1, SLC39A10, MPP2, STC2, CRABP2, ALG11, EXOSC4, MMP14, DUSP23, THAP10, ZDHHC14, ZNF462, RARG, CHAC1, TUT7, URGCP-MRPS24, FLNC, SLC25A29, DEF8, KLF16, GMCL1, TARBP2, VIM, HSPB1, TOMM40, DMTF1, SUSD2, IGFBP2, NBR1, LHB, PTBP2, TIGD5, MRPS2, DENND2B, CRYBG2, SERTAD3, ARHGAP11B, B3GAT3, RAB33B, GPR3, SYNE4, ATP7A, LRRC49, NBAS, LOXL2, GPD2, HKDC1, IFI35, MISFA, TRMT61A, H2BC15, H6PD, SLX9, NME1-NME2, ARL16, OST4, JAZF1, NPW, BCAT2, NR2C1, RAB26, KLK5, ACSM3, NOP16, ZNF565, ACBD7, TMEM52, TADA2A, OSGIN1, ROPN1B, PIGY, SLIRP, CAPG, MC1R, SCLT1, POLR3K, HOXA11, SNAPC2, BCAS4, CLDN12, SNX22, IFITM2, INSYN1, C21orf58, PTRHD1, PDCD5, MCRIP2, H2BC5, METTL4, BLOC1S5, TUBA1A, NEBL, LIME1, FBLIM1, ZMAT5, ENHO, FAM81A, BAK1, QTRT1, CDK19, FSCN1, INO80E, SDC1, SESN2, COL6A1, ASXL2, MPV17L2, SIMC1, MN1, RPTOR, MMEL1, HOXC13, PLSCR4, CCDC86, SNX29, MILR1, IKZF5, FBXO25, UCK1, DNAAF4, H2AJ, GTF2A1, CCDC85B, SARS2, ARMC6, CLMP, MRPL36, PARD6B, CDA, SPR, REST, GALNT5, PIH1D2, PHOSPHO1, REP15, KRTDAP, GUK1, TRAPPC5, H2AC20, KHDC1L, TSPO, TIFA, HSPBP1, THEM6, JPT1, GMDS, POLR2E, TNFRSF6B, STBD1, ZNF738, GPC3, LEKR1, NUPR1, NPM2, AKR7A3, ATP5F1D, DPP3, TECR, ADGRG1, MLF2, CHMP1B, RASGRP2, STPG4, MMP11, COMMD4, GALNT9, MSRB1, RNF213, SERPINH1, CDC42EP1, PML, ZNF684, TNFAIP2, MYL9, CCDC61, SPINDOC, HMSD, TMED9, RAB3A, SNX8, PTGDR2, VAMP8, SPTSSB, ZSWIM6, TPP1, H2AC11, LAGE3, BRWD1, TBC1D8, ABTB1, METRN, EMC6, HOMER3, JMY, TSC22D3, HBG2, KLF9, MYLK2, MACC1, REPS2, MRPL53, CCDC180, MXI1, PKM, TIMM23B, SLC1A4, FBXL20, SMYD3, SSBP4, PELI2, EEF1AKMT1, ZNF296, SBF2, RRP9, SPNS2, MIIP, FGFR1OP2, ACVR2B, DUSP28, RABEP2, RHOG, PRPH, PLA2G4B, MLST8, U2AF1L4, AGFG2, NDUFA9, PTGES, NDUFS8, ARMC7, ZNF70, B3GNT4, CLU, CNP, ZFAND2B, CORO1A, B9D1, NCOA2, CCDC137, WNT2B, TARBP1, FBXO2, NUBPL, GDPD5, SLC31A2, C12orf60, FBXL4, CCDC186, ESCO2, NDUFAF8, DTYMK, DHRS4L2, COA8, HOXC9, EPN1, VPS16, PRR5-ARHGAP8, KCNIP3, HSPA5, MMP17, PACSIN3, POPDC2, LONP1, CD82, ABCG2, TNK1, MRE11, SULT2B1, CCPG1, GNB1L, DGKZ, FAM20C, FXYD6, SLMAP, SLC25A35, FOXO1, PITX3, PRG2, AGTPBP1, RUVBL2, DUSP9, DORIP1, GPX1, CRIP1, CCNG2, DEPTOR, CAMKMT, HACD2, SLCO1B3, SLC29A4, H4C3, H4C4, CYBA, PPP1R37, GANC, FOXD4L1, ACSL6, TGIF2-RAB5IF, CDC34, MORN2, RDH13, SLC2A4RG, ZNF85, RMI2, PLCB2, CALB2, DDIT3, TESC, ANAPC11, ACCS, CTSK, ZNF670, HSPA1B, MYO15B, TMEM74B, PIEZO1, EMSY, TRIP6, ZNF713, HOXA5, NEK7, DGCR6L, FARSA, AMIGO3, FN1, SMIM3, SLC17A7, ZNF791, SDHAF4, METTL27, OPTN, MANF, SMIM14, CRLF1, CR2, PIGP, SMTN, AMPD2, CAMK2N2, TRPC1, ASB9, HELB, RTL8C, SEMA6B, IRS2, PGAM5, FOXD2, R3HCC1, MTX1, ECH1, DCAF15, CDK5R1, AOPEP, CKLF-CMTM1, CTBP1, TKT, IMPG2, YDJC, RRAD, ZKSCAN8, EGFR, ATG101, NXPH4, APBB1, DDX49, CHD6, SH3BGRL3, ENKD1, CASTOR1, ZSCAN30, KRTAP2-3, CLPP, QPCTL, ZNF121, ANXA9, ZNHIT1, DLG4, C3orf18, APOBEC3G, PSMG3, ZNF281, CIB2, CHST2, BRF1, DHRS13, CCDC159, PDPR, PEX14, DUSP2, NBL1, ENDOG, PFDN1, GAMT, BET1, KLC3, MYO5C, CPT1B, MFSD6, CMTM1, ABCA7, DDX39A, C1QTNF6, ZNF79, MICOS13, CDH24, PPM1L, C8orf44-SGK3, BOLA3, ARHGEF18, KRT8, UNC13D, ALDH2, LBX2, EVL, CHMP1A, CLIC1, TMEM185A, FLAD1, MUTYH, PRDM5, DTX2, RNF122, SYNGR2, MRPS34, PRR22, GSTT2, SHMT2, PYCR1, RHEBL1, UTS2, SAMD9, SIRT7, PIGL, PMPCA, MTURN, ADORA2A, DNAAF19, HUS1, CD83, SCFD2, MEIS2, CCDC149, C19orf44, TCP11L2, SIVA1, PC, HSD17B14, PRICKLE3, MTG2, SLC3A2, CHCHD6, KLHDC8B, PSAT1, LRCH4, NOSIP, MLLT11, ARTN, TNS2, SUV39H1, HBP1, TUBA4A, NEMP1, IGFBP6, POLE4, CLTCL1, MT1A, ZBTB18, PAM16, CD22, SH3TC1, LIPT2, RPF2, RPSA2, TESMIN, AFAP1L2, FEZ2, LENG1, YJEFN3, MLH1, RAB40A, FAM227B, MVK, WDFY2, GDAP1, BTBD6, THAP9, CRIPT, TM4SF19, TMEM81, CREB3L4, HYKK, MORN1, PEX11G, XRCC2, WNT3A, PLLP, MDFIC, CRYM, DOLPP1, PHLDA3, DHX37, CTBS, P2RY11, C1orf53, LZTS2, CRYZL1, FAM117B, BLVRB, UCN2, RAET1L, METTL18, PAK6, COL9A3, BGLAP, ZNF623, CEP295, PRKAB2, NOTUM, C10orf95, FSAF1, PANK4, PAN3, HOXA1, ZNF205, NICN1, SCO2, RTN4RL1, DPM2, IMP4, OSBPL11, SERINC3, PPM1J, SNRPA, LGALS1, PI4KB, C17orf58, TMEM38A, RPS19BP1, ZKSCAN1, TJP1, RGS3, FSD1, FBXO6, RBKS, RNMT, MFAP2, SRRM3, SHANK2, EGFL7, ZNF577, CYP39A1, PPP1R7, TMEM182, NADK2, SENP7, PIP4P2, MPV17, NTHL1, C19orf25, CSNK2B, OR51B2, H2AC25, ERAP1, CAVIN3, ATP8B3, MGMT, BAD, CGB8, GABARAPL1, RGS19, THEM4, RGS14, GPATCH3, CGB5, RUNDC3B, MTIF3, BRIP1, CPAP, DCXR, ZNF41, SPATA2L, IRAK1BP1, LMLN, UBE3D, NUDC, GLIS3, TRPM2, IL22RA1, TIMM10, C19orf53, LDB3, ABCD1, KLK14, LSS, HCST, NAB1, CRADD, GCHFR, TSC22D4, PMS2, TBC1D19, DCTPP1, POPDC3, GET4, ARRB1, LGALS9, NDUFS7, KCNG1, APOBEC3B, PEMT, TNFSF18, UBTD1, RCAN3, AKAP19, KCNK5, STIMATE-MUSTN1, TICAM2, KLHL18, PEX16, MRPL41, KLRC2, PLEKHG6, C1orf54, FAM25A, ARV1, NPB, ZYX, PPP2R5B, PRRX2, HEATR5A, HECA, ART5, ISG15, MRPL28, PIERCE1, LAMTOR1, EEF1D, PLEKHA7, NUDT16L1, F10, SPIN2B, IFT80, CEBPB, CARD8, BNIP3L, CLMB, UPK3B, KIF1C, GRWD1, PTCH1, GOLT1A, HAGHL, POLL, TSLIG3B, CPNE2, NR1I3, CCK, ARHGAP22, FOXA3, ZBTB8A, CISH, RPS6KA5, SPIN4, RGS2, ABCB8, LIPE, CDK5, MUSTN1, CKAP2L, PAGE4, TRIM34, ZNF593, SIX1, NT5E, FYN, CD2BP2, TZMP1, PIM2, ETFB, DKK1, LRRN2, PHPT1, IFI27L1, CLYBL, PPFIA3, PPP1R16A, VWA5A, ATP5MF-PTCD1, ZMYM3, HSD17B10, TIGD6, ESRRA, DDN, IFT88, ZNF444, MVD, CARD19, NMNAT3, SLC7A5, TFEB, PHETA1, GATA2, SLC25A22, CTXN1, PPIP5K1, H2BC18, INTS15, RPS6KL1, RAMP1, DUS1L, MGLL, ERFE, CFAP97, OTUD1, RAB30, HES6, AVPI1, FIRRM, KIN, BCAR1, FAM149B1, HMOX1, MSRA, NUDT14, PSORS1C1, FAM151A, VEZT, MAPK8, MGAT5B, FKBP1B, IAH1, SUN3, RWDD2A, ZBED6, ZBED8, MRPS26, ARMC8, SFXN2, SNX24, ZNF385A, PPP1R1A, SLC27A3, COG7, NDUFS6, EOGT, B9D2, ALDOA, RBPMS, WFDC10B, ALKBH4, NTN1, PPP1R14B, TBCE, INAFM1, NINJ1, KLRC4, C9orf72, TIMM22, CACNB3, SLC2A6, ARFGAP1, ALG6, CCR6, CHRD, IKBKG, SAXO4, RPS6KA4, LIN7B, KLHL24, DHRS3, KDM6A, FGD6, HACE1, ZNF830, METRNL, HEXIM2, NDUFC2-KCTD14, SAT1, NHERF2, DBT, MOSPD2, ZNF524, RB1CC1, RAC3, AKAP7, CARS1, BICRAL, SLU7, CLEC18B, SH3D19, PTGES3L-AARSD1, MAGI1, SNN, ATF7, RNF223, RPS6KB2, SLC45A4, MT1F, KYAT1, IFI27, FXYD2, ALG10, C6orf52, GNAQ, PEX6, FNDC8, FAM47E-STBD1, CST6, PLSCR3, C16orf95, ATF7IP2, BRMS1, LTB4R2, CCND3, CKB, TPM2, ARMC5, DDIT4, TNS3, ZNF346, FOXL1, KALRN, CRIP2, ATM, OGFR, KLRK1, MAP2K2, ALPP, NR4A2, ADCK5, CDIP1, ATAD3A, SH2B1, CORT, DMKN, RNF103-CHMP3, MDK, OBSCN, GABPB2, ATOSA, FAAP20, KDM7A, GPRC5B, ANKRD2, SURF2, KCTD1, ABCA5, CD70, RAP1GAP, FAM209B, TOP1MT, KLRC3, C5orf63, ZNF34, PDZK1IP1, RHOT2, CHRNA7, SAT2, NFKBIB, PPAN-P2RY11, NYAP1, HILPDA, FGFBP3, DIPK1B, LYPLA2, PCK2, SIL1, UBE2E1, JDP2, PCNX3, TP53I3, RRP1, CNTNAP3B, PLEKHA4, SCAMP4, SIX4, SLC9A1, HCFC1R1, FGD3, TNFSF13, SGTA, EEFSEC, ISM1, TIMM44, ADORA1, MTLN, MANEA, SUGCT, DDI2, SAMD12, MICALL2, BORCS8, CD109, ARPIN-AP3S2, SLC12A6, MRPL57, UQCC5, CCDC112, AP5S1, PDF, TRIB3, CCDC69, SYBU, ENPP5, DES, MEX3D, IGSF8, SLC39A4, CNOT12, CEMIP2, SCARB1, SRM, PCSK6, PCSK4, FNTB, GNRH1, SMIM19, CABIN1, ZGPAT, ANXA10, CTSH, CACNA1B, ACSL5, DGCR6, PERM1, ZNF668, GPATCH4, COL4A2, ORM1, PRTN3, PUSL1, HEY1, STX8, DHDH, BORCS8-MEF2B, LEAP2, LETM1, FAH, TMEM98, CHMP4A, ZNF692, NPHP3, TGFBR3L, LPCAT3, NPFF, CEBPA, KRCC1, PCBP4, EEF1A2, FAM120C, YARS1, NUDT7, KLHL25, SLCO4A1, PRKD2, PHF5A, TMEM128, NOPCHAP1, POMK, SECTM1, P4HB, CDKN2B, CCL26, RCE1, ADRA2C, ATP6V0E2, BIVM-ERCC5, AURKAIP1, EVA1B, BRSK2, ZCCHC12, ARHGAP45, STAC3, CIMIP2C, PHGDH, NR2F1, SCAND1, SLC25A10, FDXR, SIM2, FN3K, NGFR, TUBB4A, MKNK2, SLC16A14, MBTD1, CYP2E1, RNASE1, FNIP1, MED11, H1-2, KDSR, BLVRA, RRM2, MFSD8, CTU2, ZNRF2, RPS6KC1, IFI27L2, UQCC4, TMEM171, HAS3, LRFN3, ZNF707, CCNP, CBX8, SIRT2, MRPL46, HIVEP3, TTC39A, OLFM1, SLC38A12
Column: pone.0116782.s001.xlsx-Table_C-Table_C_Different_expressed_genes_rapamycin_Ctrl_higher_than_1_5_folds

Paper: PMC4285553 (part 1 of 3)
